Paper: PMC10251496
Gene lists read by software from the paper's tables and supplementary files (Rummagene). Names were converted to human gene symbols, whatever the organism studied; row order is not kept.

Column: Table_1.xlsx-Sheet1-Symbol
Caption: Click here for additional data file
Genes (61): NQO1, JUN, FANCD2, GCLC, TP63, HSF1, HMOX1, NF2, HSPA5, BRD4, AKR1C3, NFE2L2, BMAL1, SCD, PROM2, AIFM2, CHMP5, RB1, SESN2, FH, MT1G, SRC, AKR1C2, CAV1, OTUB1, SQSTM1, ENPP2, HIF1A, NFS1, PML, TMBIM4, SLC40A1, SLC7A11, PLIN2, MTOR, ISCU, HSPB1, CHMP6, FTMT, PRDX6, TP53, SLC3A2, FTH1, CBS, FADS2, STAT3, ATF4, GPX4, VDAC2, ZFP36, ACSL3, CDKN1A, CA9, AKR1C1, HELLS, CISD2, MUC1, GCH1, LAMP2, CD44, CISD1
